Paper: PMC12127212
Gene lists read by software from the paper's tables and supplementary files (Rummagene). Names were converted to human gene symbols, whatever the organism studied; row order is not kept.

Column: ebm-250-10356.nxml-TABLE_2-Target
Genes (8): CD36 CD3E CNR2 COL1A1 CYBB IL6 PTPRC SLC27A1
